Paper: PMC4805230
Source: Rummagene, which extracts columns of genes from supplementary tables. Genes are given as human symbols even where the study used another organism, and not in the table's order.

Column: pone.0150972.s003.docx-0-Unnamed_1
Caption: 1 and 4 for both WC and EA faces, within which SMs’ fell (see **S1 Table**)  Results of the cluster analyses for Experiments 2 and 3.The ZR scores correspond to the Z Fisher’s tranformed correlations between the individual fixation maps and the prototypical local and global models (see Methods).(DOCX)  Click here for additional data file
Genes (10): C12orf57, C2, C3, C4A, C5, C6, C7, C9, PLAC8, SUPT20H
